Source: Rummagene, which extracts columns of genes from supplementary tables. Genes are given as human symbols even where the study used another organism, and not in the table's order.

Genes (695): ABCG1, ABHD5, ABL2, ACAA2, ACADVL, ACER3, ACO1, ACOT4, ACOT7, ACP2, ACP5, ACSL1, ACTN1, ACVRL1, ADAM17, ADAMTSL4, ADISSP, ADTRP, AGPAT2, AGRP, AIF1, AKIRIN2, AKR1A1, AKR1B1, AKR1C3, ALAS1, ALDH1A1, ALDH2, ALDH3A2, ALDOA, ALOX5, ALOX5AP, AMIGO2, ANAPC11, ANPEP, ANXA2, ANXA4, ANXA5, AOC3, AP2S1, APIP, APLP2, APOC1, APOE, APOL4, AQP3, AQP9, ARHGAP18, ARL4A, ARL6IP1, ARPC1B, ARPC2, ARPC3, ARPC5, ARRB1, ARRDC4, ASAH1, ATOX1, ATP1B1, ATP1B3, ATP2B1, ATP2C1, ATP5F1C, ATP5MC3, ATP5MF, ATP5PD, ATP5PF, ATP6AP1, ATP6AP2, ATP6V0B, ATP6V0C, ATP6V0D1, ATP6V0E1, ATP6V1A, ATP6V1B2, ATP6V1D, ATP6V1E1, ATP6V1F, AVPI1, AXL, AZI2, B3GNT5, B3GNT7, BATF3, BAX, BBLN, BCAP31, BCL2A1, BHLHE41, BID, BLOC1S1, BLOC1S2, BLVRA, BLVRB, BRI3, BSG, BST1, C1QA, C1QB, C1QC, C1orf162, C2, C3AR1, C5AR1, C8B, CALM1, CALM2, CALR, CAMP, CAPG, CAPZA2, CARD16, CAT, CBR1, CCDC88A, CCL18, CCL20, CCL23, CCRL2, CCT5, CD151, CD163, CD164, CD300C, CD300LF, CD47, CD52, CD58, CD59, CD63, CD68, CD74, CD81, CD86, CD9, CDC37, CDCP1, CEBPB, CES1, CFD, CFL1, CHCHD10, CHMP2A, CHMP5, CIB1, CISD3, CLDN7, CLIC1, CLIC4, CLTA, CLTC, CNDP2, CNIH4, COA6, COLEC12, COLGALT1, COMT, COPRS, CORO1C, COX17, COX5B, COX6C, COX7A2, COX7B, COXFA4, COXFA4L3, CPE, CREG1, CRIP1, CST3, CSTA, CSTB, CTNNA1, CTNNB1, CTSA, CTSB, CTSC, CTSD, CTSH, CTSL, CTSS, CTSZ, CXCL1, CXCL10, CXCL16, CXCL2, CXCL3, CXCL5, CXCL8, CYB5A, CYB5R3, CYBA, CYBB, CYCS, CYP27A1, DAB2, DBI, DCTN6, DECR1, DEFB1, DENND5A, DESI1, DLD, DNAJA1, DNASE2, DOK2, DPH3, DPYSL2, DRAM1, DSE, DST, DUSP23, DYNLL1, DYNLRB1, ECH1, ECHDC1, ECSCR, EDEM2, EFHD2, EGR2, EIF4EBP1, EIF6, ELOB, ELOC, EMC7, ENG, ENO1, ENPP4, ENY2, EPHX1, ERP44, ETHE1, FABP3, FABP4, FABP5, FAM3B, FAM89A, FBP1, FCER1G, FCGR1A, FCGR2A, FCGR3A, FCGRT, FDFT1, FDX1, FHL1, FKBP1A, FLNA, FLVCR2, FMNL2, FN1, FOLR3, FPR1, FPR2, FTH1, FTL, FUCA1, FUCA2, FUOM, GAA, GBP1, GCA, GCHFR, GGA2, GK, GLA, GLB1, GLDN, GLIPR2, GLRX, GLUL, GM2A, GNB2, GNG5, GNS, GPCPD1, GPD1, GPNMB, GPX1, GPX3, GPX4, GRB2, GRINA, GRN, GSN, GSTO1, GSTP1, GTF2H5, GTF3C6, GYPC, H2AJ, HADHB, HBEGF, HCAR2, HCFC1R1, HCK, HDDC2, HEXA, HEXB, HIGD1A, HK3, HLA-DMA, HLA-DMB, HLA-DPA1, HLA-DPB1, HLA-DQA1, HLA-DQA2, HLA-DQB1, HLA-DRA, HLA-DRB1, HLA-DRB5, HNMT, HP, HSBP1, HSD3B7, HSP90AA1, HSP90AB1, HSPA1A, HSPB1, HSPE1, HTATIP2, IDH1, IFI27, IFI30, IFI35, IFI6, IFIT3, IFNGR2, IGFBP2, IGSF6, IL18, IL1A, IL1B, IL1RN, IL3RA, IL6, INHBA, ISG15, ISOC2, ITGB8, ITM2B, JAML, JPT1, KAT8, KCNA3, KLF4, KMO, KYNU, LACTB, LAIR1, LAMP1, LAMP2, LAMTOR1, LAMTOR2, LAMTOR5, LAP3, LDHA, LEPROT, LGALS1, LGALS3, LGALS3BP, LGALS9, LHFPL2, LIPA, LPL, LPXN, LRP1, LRPAP1, LRRFIP1, LTA4H, LY6E, LY86, LY96, LYZ, MACC1, MACROH2A1, MAN1A1, MARCO, MCEMP1, MCOLN1, MDH1, MFSD1, MGLL, MGST1, MGST2, MGST3, MICOS10, MICOS13, MLPH, MME, MMP19, MNDA, MOB3B, MPHOSPH6, MRC1, MRPL13, MRPL14, MRPL27, MRPS15, MS4A4A, MS4A7, MSR1, MSRB2, MT1E, MT1F, MT1G, MT1M, MT1X, MT2A, MX1, MYD88, MYDGF, MYL12B, MYL6, NAA20, NANS, NAPRT, NCEH1, NCF2, NCF4, NDUFB2, NDUFB3, NDUFB6, NDUFB7, NDUFB9, NDUFS5, NDUFV2, NENF, NICOL1, NMB, NOP10, NPC2, NQO2, NR1H3, NUCB1, NUPR1, NUS1, OAS1, OASL, OAZ1, OLR1, OPN3, ORMDL2, OSBPL11, OSCAR, OTUD1, P2RX4, PAPSS1, PCBD1, PCOLCE2, PDCD6IP, PDLIM1, PDLIM7, PDXK, PEBP1, PECAM1, PEPD, PFDN2, PFN1, PGD, PGK1, PHLDA3, PHYH, PILRA, PKM, PLA2G15, PLAAT3, PLAUR, PLBD1, PLD3, PLEC, PLEKHB2, PLIN2, PLSCR1, PLXDC2, PNPLA6, POLD4, POMP, POR, PPARG, PPIA, PPIC, PPT1, PRDX1, PRDX3, PRDX5, PRR13, PRSS21, PSAP, PSMA3, PSMA4, PSMA6, PSMA7, PSMB3, PSMB5, PSMB6, PSMD14, PSMD8, PSME2, PTMS, PTPMT1, PTPN12, PTTG1IP, PTX3, PYCARD, QSOX1, RAB10, RAB11FIP1, RAB13, RAB1A, RAB31, RAB5C, RAB7A, RAC1, RASGEF1B, RBM47, RBP4, RBX1, REEP3, REEP5, RETN, RGCC, RHBDD2, RHEB, RHOA, RHOB, RILP, RMDN3, RND3, RNF13, RNF130, RNF149, RNF181, RNH1, RNPEP, ROGDI, ROMO1, RPL26L1, RPS27L, RSU1, RTN3, RTN4, S100A10, S100A11, S100A13, S100A4, S100A6, SAP18, SAT1, SCARB2, SCCPDH, SCD, SCGB1A1, SCGB3A1, SCP2, SCPEP1, SDC4, SDCBP, SDHC, SECTM1, SELENON, SEPTIN11, SERF2, SERPINA1, SERPINB6, SERPING1, SFT2D1, SFTPC, SGMS2, SH3BGRL, SH3BGRL3, SH3GLB1, SIGLEC1, SIRPA, SIRPB1, SLAMF8, SLC11A1, SLC15A3, SLC16A3, SLC25A24, SLC27A3, SLC2A6, SLC31A1, SLC31A2, SLC3A2, SLC43A2, SLC49A3, SLC6A6, SLC7A7, SLCO2B1, SLFN11, SLIRP, SMCO4, SMIM30, SMS, SNX10, SNX2, SNX3, SOD2, SORT1, SPATS2L, SPG21, SPI1, SPNS1, SQOR, SSB, SSR3, STAC, STAC3, STOM, STX12, STXBP2, SUMO3, SVIL, SYNGR2, TAGLN, TAGLN2, TALDO1, TCEAL4, TCEAL8, TCF7L2, TFEC, TFPT, TFRC, TGFBI, TGM2, TGOLN2, THBD, THEMIS2, TIMM8B, TIMP2, TKT, TMBIM1, TMBIM4, TMBIM6, TMED10, TMED5, TMEM14C, TMEM165, TMEM219, TMEM35B, TMEM53, TMEM59, TMSB4X, TNFAIP2, TNFAIP6, TNIP3, TNNI2, TOMM5, TPP1, TREM1, TREM2, TRIP6, TRPV2, TSLIG1, TSPAN3, TSPO, TUBA1B, TUBA1C, TUBB2A, TUBB4B, TUBB6, TXN, TXNDC17, TYMP, TYROBP, UBASH3B, UBB, UBE2E2, UBE2L6, UGP2, UNC93B1, UPP1, UQCR10, UQCRQ, UROD, VAMP3, VAMP8, VASP, VAT1, VDAC1, VDAC2, VIM, VKORC1, VMO1, VPS29, VRK2, VSIG4, YBX1, YWHAB, YWHAE, YWHAG, YWHAH, ZDHHC3, ZNF706
Column: NIHMS1624031-supplement-1624031_Supp_Tab4.xlsx-Cluster_47-Macrophage
Caption: SCN7A and glutamate receptor GRIA1 suggest alveolar fibroblasts are excitable cells with glutamatergic input (**Supplementary Table 4**)

Genes (1947): ABCC3, ABCF2, ABCG1, ABCG2, ABHD12, ABHD8, ABL2, ABRAXAS2, ACAA2, ACADS, ACADVL, ACAP3, ACAT1, ACER3, ACO1, ACOT2, ACOT9, ACP2, ACP5, ACSL1, ACSL4, ACTB, ACTG1, ACTN1, ACTR1A, ACVRL1, ACYP2, ADAM15, ADAM17, ADAMTSL4, ADGRE2, ADGRE5, ADISSP, ADM, ADNP2, ADPGK, ADPRH, ADPRS, AGAP3, AGFG1, AGO3, AGPAT2, AGPAT3, AGPAT4, AHR, AIMP2, AKAP1, AKAP12, AKIRIN2, AKR1A1, AKR1B1, AKR1C3, AKT1S1, ALCAM, ALDH1A1, ALDH1A2, ALDH2, ALG14, ALG3, ALG8, ALKBH1, ALOX5AP, ALYREF, AMDHD2, AMOTL1, AMZ1, ANAPC13, ANKLE2, ANKRD28, ANPEP, ANXA1, ANXA2, ANXA2R, ANXA4, ANXA5, AP1B1, AP2M1, AP2S1, AP3D1, AP3M1, AP3S1, APEX1, APIP, APLP2, APOC1, APOE, APOL2, APOL4, APTX, AQP9, AREL1, ARF1, ARF3, ARF4, ARFGAP1, ARFRP1, ARHGAP10, ARHGAP18, ARHGAP31, ARHGAP35, ARHGEF10L, ARHGEF2, ARL3, ARL4A, ARMH1, ARPC1A, ARPC2, ARPC3, ARRDC4, ARSB, ASAH1, ASGR1, ATF3, ATF4, ATF5, ATG10, ATG3, ATG4A, ATP10A, ATP11B, ATP13A3, ATP1A1, ATP1B3, ATP2B1, ATP5F1B, ATP5F1C, ATP5MC3, ATP5MG, ATP5PB, ATP6AP1, ATP6V0A1, ATP6V0B, ATP6V0D1, ATP6V0E1, ATP6V1A, ATP6V1B2, ATP6V1C1, ATP6V1D, ATP6V1E1, ATP6V1F, ATP9B, ATRAID, ATXN1L, AVPI1, AXL, B3GNT5, BAD, BAG1, BAG3, BAIAP2, BATF3, BAX, BAZ1A, BAZ2A, BCAP29, BCAT1, BCKDK, BCL2A1, BCR, BHLHE40, BHLHE41, BID, BLOC1S2, BLVRA, BLVRB, BMAL2, BMPR2, BORCS7, BPNT2, BRIX1, BRK1, BRPF1, BSG, BST2, BTBD19, BTG3, BTK, BUD31, C12orf57, C14orf119, C19orf38, C1QA, C1QB, C1QC, C1orf122, C1orf162, C2CD5, C3AR1, C5AR1, C8orf76, CA2, CALCRL, CALD1, CALHM2, CALM2, CAMK1D, CAMKK2, CAMSAP1, CAMSAP2, CAMTA2, CAPG, CAPNS1, CAPRIN1, CARD6, CARD9, CASP1, CASP10, CATSPER1, CAV1, CBFA2T2, CBR1, CC2D1A, CC2D2A, CCDC127, CCDC159, CCDC50, CCDC6, CCDC88A, CCDC90B, CCDC93, CCL2, CCL20, CCL23, CCL4, CCN1, CCNL1, CCNYL1, CCR1, CCRL2, CCT4, CCT5, CCT6A, CD101, CD14, CD151, CD163, CD274, CD276, CD300C, CD300E, CD300LF, CD33, CD40, CD44, CD55, CD58, CD59, CD63, CD74, CD80, CD81, CD82, CD83, CD86, CD9, CDADC1, CDC16, CDC42BPB, CDCP1, CDH23, CDIPT, CDK10, CDK2AP1, CDK5, CDK8, CDK9, CDKN1A, CDYL, CEBPA, CEBPG, CELF1, CEP15, CEP164, CEP192, CEP63, CERS6, CES1, CFAP68, CFDP1, CFP, CGAS, CH25H, CHCHD1, CHD9, CHLSN, CHMP1B, CHMP2A, CHMP5, CHP1, CHST11, CHUK, CIAO1, CIAO2A, CIMAP1B, CINP, CISH, CKAP4, CKS1B, CLASP2, CLCN5, CLDN11, CLDN5, CLEC10A, CLEC5A, CLIC2, CLIC4, CLIP2, CLTA, CLTB, CLTC, CMKLR1, CMSS1, CNDP2, CNIH1, CNIH4, CNN3, CNPY3, CNTLN, COA3, COA6, COLEC12, COLGALT1, COMMD10, COMMD9, COMT, COP1, COPB2, COPG1, COPRS, COPS7A, COPZ1, COQ2, CORO1B, CORO1C, COTL1, COX17, COX4I1, COXFA4L3, CPE, CPM, CPNE2, CPNE8, CPSF2, CPSF3, CPVL, CREB3, CREG1, CREM, CRIP2, CRLS1, CRTC2, CRTC3, CRYBG1, CRYBG3, CRYL1, CRYZ, CSF1R, CSGALNACT2, CSNK1E, CSNK2A2, CSRNP1, CSRP1, CST3, CSTA, CSTB, CSTF1, CTBP2, CTDNEP1, CTNNA1, CTNNAL1, CTNND1, CTSA, CTSB, CTSC, CTSD, CTSH, CTSL, CTSS, CTSZ, CTTN, CUL5, CWC22, CWF19L1, CXCL1, CXCL16, CXCL2, CXCL3, CXCL5, CXCL8, CYB5A, CYB5D2, CYB5R3, CYB5R4, CYBB, CYBRD1, CYC1, CYP27A1, CYP2S1, CYRIA, CYSTM1, CYTIP, CZIB, DAB2, DAG1, DAGLB, DAPK1, DARS2, DBF4, DBI, DCAF6, DCTN4, DCTPP1, DCUN1D3, DDRGK1, DDX59, DEAF1, DECR1, DEDD, DEFB1, DENND4B, DENND5A, DEPP1, DERA, DESI1, DGKG, DHDDS, DHRS4L2, DHRS7B, DHX29, DHX38, DHX58, DIAPH2, DNAAF9, DNAJA1, DNAJB4, DNAJB6, DNAJC15, DNAJC17, DNASE2, DNM1L, DNTTIP1, DOCK4, DOK1, DOK2, DOP1B, DOT1L, DPAGT1, DPH7, DPYSL2, DRAM1, DROSHA, DSE, DST, DSTN, DSTYK, DTNA, DTWD1, DUSP1, DUSP23, DUSP3, DVL1, DVL3, DYNLL1, DYNLRB1, DYNLT1, DYNLT3, E2F4, EAF1, EAF2, EBAG9, ECHS1, ECI1, ECSCR, EDEM1, EDEM2, EEF1A1, EEF1B2, EEIG2, EFHD2, EHD4, EI24, EIF1AX, EIF1B, EIF2B5, EIF2S2, EIF3CL, EIF3I, EIF3M, EIF4E, EIF4E2, EIF4EBP1, EIF4H, EIF6, ELK3, ELL, ELMOD3, ELOC, ELOF1, ELP6, EMC1, EMC7, EMC8, EME2, EMILIN2, EML4, EMP1, ENG, ENO1, ENTPD7, ENTR1, ENY2, EP300, EPAS1, EPB41L3, ERAL1, ERCC1, EREG, ERGIC1, ERV3-1, ESAM, ESD, ESF1, ESRRA, ESYT1, ESYT2, ETF1, ETHE1, ETS2, EVI5, EXOSC1, EXOSC2, EXOSC4, EXOSC6, EYA3, F11R, F8A1, FAAH, FABP3, FABP4, FABP5, FADS1, FAM107A, FAM114A1, FAM120A, FAM120AOS, FAM124A, FAM174C, FAM193A, FAM20A, FAM20C, FAM234A, FAM3A, FAM89A, FAR2, FARSA, FBP1, FBXO45, FCER1G, FCF1, FCGR1A, FCGR2A, FCGR2B, FCGR3A, FCGRT, FCHO2, FDX1, FGD4, FGD5, FHIP1B, FHL1, FIBP, FILIP1L, FKBP15, FKBP1A, FKBP1C, FKBP4, FLCN, FLNB, FLT1, FLVCR2, FLYWCH1, FMNL2, FMR1, FN1, FNDC3A, FNDC3B, FNIP2, FOSB, FOSL1, FOSL2, FOXN2, FPGS, FPR1, FPR2, FPR3, FRMD4A, FRY, FSD1L, FTH1, FTL, FTO, FUCA2, FUOM, FUT4, FUT8, FXN, G6PC3, GAA, GAB2, GABPB1, GADD45G, GALE, GAPDH, GAS2L3, GAS6, GBA1, GBP1, GCH1, GCN1, GET3, GGA3, GGCX, GGNBP2, GGTA1, GID8, GK, GLA, GLDN, GLIPR2, GLMP, GLO1, GLRX, GLRX3, GLTP, GLUD1, GLUL, GLYR1, GMEB1, GMPPA, GNA12, GNA15, GNAS, GNB2, GNB4, GNG11, GNG5, GNGT2, GNPAT, GNPTG, GOLGA1, GOT1, GPALPP1, GPATCH11, GPATCH4, GPCPD1, GPD1, GPD2, GPN1, GPN3, GPNMB, GPR137, GPR84, GPRIN3, GPX1, GPX3, GPX4, GRAMD1A, GRAMD4, GRB2, GRHPR, GRINA, GRN, GRPEL1, GRWD1, GSN, GSS, GSTM4, GSTO1, GSTP1, GSTT1, GTF2E1, GTF2E2, GTF2F1, GTF3C6, GTPBP1, GTPBP2, GUCD1, GUSB, GYG1, H1-0, H2AJ, HACD4, HADHA, HADHB, HAGH, HAUS1, HAVCR2, HBEGF, HCAR2, HCCS, HCFC1R1, HCK, HDAC6, HDAC8, HDGF, HDIP1, HEATR5B, HEBP1, HERC2, HEXB, HEXD, HIBADH, HIF1AN, HIKESHI, HIP1, HIPK2, HLA-DQA1, HLA-DQB1, HLA-DRA, HLA-DRB1, HLA-DRB5, HM13, HMG20B, HMGA1, HMGN2, HMOX1, HNMT, HNRNPA1L3, HNRNPA3, HNRNPAB, HOXB2, HP, HPCAL1, HPRT1, HPS1, HPS5, HSBP1, HSD17B10, HSD17B12, HSD17B14, HSD17B4, HSD3B7, HSP90AA1, HSP90AB1, HSPA8, HSPB1, HSPH1, HTATIP2, HYAL2, HYCC1, IARS2, ICAM1, ICMT, IDUA, IFI30, IFI44L, IFI6, IFIT2, IFITM3, IFNGR2, IGF2BP2, IGFBP2, IGFBP4, IGFBP7, IGSF6, IL13RA1, IL18, IL1A, IL1B, IL1R1, IL1RAP, IL1RN, IL4R, IL6, ILKAP, ILRUN, IMP4, IMPACT, INAFM2, INF2, INHBA, INO80C, INPP1, INPP5F, INSIG2, IPMK, IPO13, IPO7, IQSEC2, IRAK1, IRAK2, ISCA2, ISCU, ISG15, ISG20L2, IST1, ITGA5, ITGAM, ITGAV, ITGB8, ITPA, ITPKC, ITPRID2, ITPRIP, ITPRIPL2, IVNS1ABP, JAGN1, JOSD1, JOSD2, JPT1, JPT2, JUP, KANK1, KARS1, KAT2A, KAT8, KCNE1, KCNK6, KCNMA1, KCNMB1, KCNN4, KCTD15, KCTD2, KCTD20, KCTD9, KDELR1, KDM1B, KDM5C, KDSR, KHNYN, KIF16B, KIF1B, KIFC3, KLF11, KLF4, KLF7, KLHL2, KLHL36, KLHL42, KMO, KYAT3, KYNU, L3MBTL2, LACTB, LAMB2, LAMP1, LAMTOR1, LAMTOR2, LANCL2, LAP3, LDHA, LDLRAD3, LDLRAD4, LETM1, LETMD1, LFNG, LGALS1, LGALS3, LGALS3BP, LGMN, LHFPL2, LIFR, LIMK1, LIMS2, LIN7C, LMAN2, LMNA, LMNB2, LMO4, LOC102724594, LONRF3, LPIN2, LPL, LPP, LPXN, LRMDA, LRP1, LRPAP1, LRRC25, LRRC32, LRRC47, LRRC58, LRRC59, LRRC8C, LRRC8D, LRRFIP1, LRRFIP2, LSM10, LSM12, LSM4, LTA4H, LTAP1, LTBR, LUZP1, LY86, LY96, LYRM2, LYSMD2, LYZ, LZTR1, MACC1, MAD2L2, MADD, MAFB, MAFF, MAFG, MALSU1, MAML2, MAN1A1, MAN2A2, MANF, MAP1LC3A, MAP1LC3B, MAP2K1, MAP2K5, MAP3K11, MAP3K13, MAP3K2, MAP3K5, MAP3K6, MAP3K8, MAP4K2, MAP7D1, MAPK14, MAPK7, MAPK8, MAPKAP1, MAPKAPK2, MAPKAPK3, MAPRE1, MARCKS, MARCO, MARVELD1, MAT2A, MAVS, MBTPS1, MCEMP1, MCOLN1, MCTP1, MCUR1, MDH1, MDH2, MDM2, MECR, MED15, MED24, MED30, MED31, MED8, METTL1, METTL8, MFSD1, MFSD2A, MGLL, MGMT, MGP, MGST1, MGST2, MGST3, MIEF1, MILR1, MIMS2, MINDY3, MITF, MKNK1, MLH3, MLKL, MMADHC, MME, MMGT1, MMP19, MMRN2, MOB1B, MOB3B, MOB3C, MON1B, MORF4L1, MPC2, MPDU1, MPEG1, MPHOSPH6, MPP1, MPV17, MR1, MRAS, MRC1, MRFAP1, MROH1, MRPL2, MRPL24, MRPL27, MRPL3, MRPL32, MRPL34, MRPL35, MRPL36, MRPL37, MRPL4, MRPL43, MRPL57, MRPS10, MRPS14, MRPS15, MRPS2, MRPS28, MRPS30, MRPS7, MRTO4, MS4A14, MS4A4A, MS4A6A, MS4A7, MSANTD3, MSR1, MSRA, MSRB2, MT1E, MT1F, MT1G, MT1M, MT1X, MT2A, MTCH1, MTF1, MTFR1, MTG2, MTHFD1L, MTMR11, MTMR2, MTX1, MTX2, MUL1, MX1, MYADM, MYD88, MYDGF, MYG1, MYL12B, MYL6, MYL9, MYO1C, MYOF, N4BP1, NAA20, NAGA, NAGK, NANS, NAPA, NAPG, NBDY, NBEAL1, NBN, NBPF10, NBPF26, NBR1, NCDN, NCEH1, NCF2, NCLN, NCR3LG1, NCSTN, NDST1, NDUFA10, NDUFAB1, NDUFB10, NDUFB5, NDUFB6, NDUFS3, NDUFS4, NDUFV3, NECTIN2, NEK2, NF1, NFE2, NFE2L2, NFE2L3, NFIL3, NFKB1, NFKB2, NFKBIA, NFKBID, NFKBIE, NFKBIZ, NHERF2, NHSL1, NIBAN2, NINJ1, NIP7, NIPBL, NIT1, NIT2, NKAPD1, NKIRAS2, NME4, NOC4L, NOL6, NOL8, NOM1, NOP10, NOSIP, NPC2, NPEPPS, NPIPB3, NQO2, NR1H3, NR4A2, NRP1, NRP2, NSD2, NSFL1C, NSMAF, NSMCE1, NSRP1, NT5C3B, NUBP1, NUDT1, NUDT14, NUDT9, NUFIP2, NUP188, NUP210, NUP54, NUP62, NUPR1, NUS1, NUTF2, NXF3, OAS1, OAS2, OAS3, OASL, OAZ1, OCRL, OLR1, OPA3, ORAI3, ORMDL2, OS9, OSBPL1A, OSCAR, OSM, OSMR, OSTC, OSTF1, OTUB1, OTUD1, OTUD4, OTULIN, OXSR1, P2RX4, P2RX7, P2RY1, P3H1, PABIR1, PABPC1, PABPC4, PAFAH1B1, PAIP1, PALS1, PAPOLA, PAPSS1, PAPSS2, PARP14, PARVG, PATL1, PCBD1, PCBD2, PCCA, PCCB, PCMT1, PCNX3, PCOLCE, PDCD5, PDE3B, PDE4A, PDE4DIP, PDE7A, PDE8A, PDGFC, PDHA1, PDLIM1, PDLIM3, PDLIM5, PDLIM7, PDSS1, PDXK, PEA15, PEBP1, PECAM1, PEDS1, PEF1, PEPD, PEX13, PEX16, PEX19, PFDN2, PFKL, PFN1, PGAM1, PGAP6, PGD, PGK1, PGLS, PGP, PHACTR1, PHB1, PHB2, PHC2, PHF19, PHKA2, PHKB, PHTF2, PHYH, PI4K2A, PI4KB, PICALM, PID1, PIEZO1, PIGH, PIGS, PIK3R5, PILRA, PIM3, PIP5K1C, PITPNA, PKIG, PLA2G7, PLAAT3, PLAU, PLAUR, PLBD1, PLD2, PLD3, PLEC, PLEKHB2, PLEKHG6, PLEKHM2, PLEKHO2, PLIN2, PLIN3, PLK3, PLOD3, PLSCR1, PLXDC2, PLXNB2, PLXNC1, PML, PMM1, PMM2, PMP22, PMVK, PNP, PNPLA6, POGLUT1, POLD3, POLDIP2, POLL, POLM, POLR1C, POLR1F, POLR2E, POLR2F, POLR2H, POLR2J3, POLR3K, POMGNT1, POMP, PON2, POP4, PPA1, PPARG, PPFIBP2, PPIA, PPIAP40, PPIF, PPIL1, PPP1CB, PPP1R12C, PPP1R14B, PPP1R15B, PPP1R16A, PPP1R2B, PPP1R8, PPP2CA, PPP2CB, PPP2R2D, PPP2R3C, PPP6C, PPT1, PRCC, PRDX1, PRDX3, PRDX4, PRDX5, PRDX6, PRELID1, PREP, PRKAR1B, PRKCE, PRKCI, PROCR, PROS1, PRR13, PRR14L, PRRC1, PRXL2C, PSAP, PSEN1, PSMA1, PSMA5, PSMA6, PSMA7, PSMB1, PSMB2, PSMB4, PSMB5, PSMB6, PSMB7, PSMC1, PSMD1, PSMD12, PSMD4, PSMD8, PSMD9, PSME3, PSME3IP1, PSTPIP1, PSTPIP2, PTAFR, PTDSS1, PTGR1, PTMS, PTPN12, PTPRB, PTPRO, PTTG1IP, PUF60, PUM1, PUM3, PURB, PVR, PXDC1, PYCARD, PYGB, PYROXD1, QDPR, QKI, QNG1, QPCT, QSOX1, QTMAN, RAB10, RAB11A, RAB13, RAB14, RAB1A, RAB31, RAB32, RAB34, RAB5A, RAB7A, RAB8A, RABGGTB, RABIF, RABL2B, RABL3, RAC1, RAD23A, RAD23B, RAMACL, RAMP3, RAN, RANBP9, RAPGEF1, RAPH1, RASA1, RASGEF1B, RASSF4, RBM18, RBM19, RBM27, RBM47, RBMS1, RBMS2, RBP4, RBPJ, RCAN1, RCOR1, RDX, REEP3, REEP4, REEP5, RELA, RELB, RER1, RETN, RFX2, RGCC, RHBDD2, RHEB, RHOA, RHOB, RHOC, RHOQ, RIC1, RILPL2, RIN2, RIPK2, RIPOR1, RLIM, RMC1, RNASE1, RNASE6, RND3, RNF10, RNF13, RNF135, RNF144B, RNF168, RNF175, RNF181, RNF19B, RNF41, RNF7, RNH1, RNPEP, RPF1, RPF2, RPL22, RPL26L1, RPL9, RPS18, RPS19BP1, RPS27L, RPS6KA3, RPS6KC1, RPS9, RRAS, RRBP1, RRP36, RRP8, RRP9, RSPH3, RSRC1, RSRP1, RSU1, RTF2, RTL8A, RTL8C, RTN1, RTN4, RUSC1, RWDD4, RXRA, RXYLT1, S100A10, S100A11, S100A4, S100A6, SAMD4A, SAMHD1, SAMM50, SAMSN1, SAP30L, SASH1, SAT1, SAT2, SAYSD1, SBDS, SCARB2, SCCPDH, SCD, SCFD2, SCRN1, SDC2, SDC4, SDCBP, SDCCAG8, SDHB, SDHD, SDR39U1, SDSL, SEC13, SEC22B, SEC61A1, SEC61G, SECTM1, SELENON, SELENOO, SELENOS, SELENOW, SEMA3C, SEPTIN11, SERINC2, SERPINA1, SERPINB6, SERPINB8, SERPING1, SERPINH1, SERTAD1, SERTAD3, SETD5, SF3A1, SF3A3, SF3B2, SFT2D1, SFXN3, SGF29, SGK1, SGMS1, SGMS2, SGPL1, SH2B3, SH3BGRL3, SH3BP4, SH3PXD2B, SH3TC1, SHTN1, SIAH1, SIDT2, SIGLEC1, SIGLEC11, SIGLEC14, SIGLEC16, SIGLEC9, SIK2, SIL1, SIN3B, SIPA1L1, SIRPA, SKIL, SLAMF8, SLC10A7, SLC11A1, SLC11A2, SLC12A4, SLC12A7, SLC15A3, SLC16A10, SLC16A3, SLC16A5, SLC16A6, SLC17A9, SLC1A3, SLC20A2, SLC22A4, SLC25A1, SLC25A13, SLC25A17, SLC25A20, SLC25A39, SLC25A43, SLC25A5, SLC27A1, SLC27A4, SLC2A9, SLC30A1, SLC30A6, SLC31A1, SLC31A2, SLC35A2, SLC35B2, SLC35C1, SLC35F5, SLC35H1, SLC36A1, SLC37A1, SLC37A2, SLC38A12, SLC38A6, SLC39A8, SLC39A9, SLC3A2, SLC41A2, SLC43A1, SLC43A2, SLC43A3, SLC4A1AP, SLC4A2, SLC66A2, SLC66A3, SLC68A1, SLC6A6, SLC7A1, SLC7A7, SLC7A8, SLC9A6, SLCO2A1, SLCO2B1, SLCO3A1, SLCO4A1, SLFN11, SLIRP, SMAD7, SMARCA4, SMCO4, SMG9, SMIM12, SMIM30, SMNDC1, SNAPC2, SNN, SNRNP25, SNTB1, SNUPN, SNX10, SNX3, SNX8, SOD1, SOD2, SORT1, SOS1, SOWAHC, SPAG7, SPARC, SPARCL1, SPATS2L, SPDYE16, SPDYE21, SPDYE5, SPG21, SPHK1, SPINT1, SPIRE1, SPPL2A, SPR, SPRED1, SPRED2, SPTSSA, SQOR, SQSTM1, SRA1, SRC, SRD5A3, SREBF2, SRF, SRFBP1, SRGAP2B, SRRD, SSBP4, SSH1, SSRP1, ST14, ST3GAL6, STAC, STAC3, STAMBP, STAT5A, STEAP3, STK11, STK25, STOML2, STRADA, STRN, STX11, STX12, STX18, STX4, STX5, STX8, SULT1A1, SUMO3, SUPT7L, SUSD6, SYAP1, SYK, SYNGR1, SYNGR2, SYNJ1, TAF1, TAF12, TAF13, TAF1B, TAF3, TAGLN, TAGLN2, TALDO1, TAMALIN, TANC1, TANC2, TARS2, TBC1D1, TBC1D16, TBC1D17, TBC1D23, TBC1D25, TBC1D8, TBC1D9, TBXAS1, TCAIM, TCEAL3, TCEAL4, TCF7L2, TCN2, TCP1, TCTA, TDG, TECPR1, TEDC1, TES, TET3, TEX2, TFEC, TFG, TFIP11, TFRC, TGFBI, TGM2, THAP2, THBD, THBS1, THUMPD2, TIMM13, TIMM17A, TIMM50, TIMMDC1, TIMP1, TIMP2, TIMP3, TINAGL1, TIPRL, TKT, TLK2, TLNRD1, TLR2, TM2D2, TM7SF3, TM9SF4, TMBIM1, TMED10, TMED5, TMED9, TMEM106A, TMEM127, TMEM138, TMEM150A, TMEM150B, TMEM167A, TMEM176B, TMEM214, TMEM219, TMEM273, TMEM43, TMEM50A, TMEM52B, TMEM53, TMEM59, TMEM60, TMEM70, TMSB4X, TMX2, TNFAIP2, TNFAIP6, TNFRSF10D, TNFRSF12A, TNFRSF1A, TNFSF10, TNFSF13, TNFSF13B, TNFSF8, TNIP1, TNIP3, TNNI2, TNPO1, TNS1, TNS2, TNS3, TOE1, TOGARAM1, TOLLIP, TOM1, TOMM22, TOR1AIP2, TOR2A, TOR3A, TOX4, TP53INP2, TP53RK, TPI1, TPM1, TPP1, TPP2, TRAF3, TRAK1, TRAPPC2L, TRAPPC3, TREM1, TREM2, TRIM14, TRIO, TRIP12, TRIP6, TRMT10B, TRMT112, TRMT6, TRNT1, TRPC4AP, TRPV2, TSEN15, TSFM, TSLIG1, TSLIG2, TSPAN18, TSPAN4, TSPO, TSR1, TTC27, TTC31, TTC39B, TTL, TTLL4, TTLL5, TUBA1B, TUBA1C, TUBB2A, TUBB2B, TUBB4B, TUBB6, TUBG2, TUBGCP2, TXN, TXNDC11, TXNDC17, TXNL1, TXNRD2, TYMP, TYROBP, TYW3, U2AF1L4, UACA, UBAC1, UBASH3B, UBB, UBE2D1, UBE2D4, UBE2E1, UBE2E2, UBE2L3, UBE2L6, UBE2Q1, UBE2S, UBE2Z, UBE4B, UBQLN1, UBR5, UBXN11, UBXN2A, UBXN2B, UGGT2, UGP2, UNC50, UNC5B, UNK, UPF3B, UPP1, UQCRC1, UQCRFS1, UROD, USP12, USP36, UTP3, VAMP3, VAMP5, VAMP8, VASH1, VAT1, VCAN, VCF2, VCL, VCP, VCPIP1, VDAC1, VDAC2, VDR, VENTX, VIM, VMA22, VMO1, VPS13D, VPS18, VPS25, VPS28, VPS29, VPS35L, VPS37C, VPS41, VPS8, VSIG4, VWF, WARS1, WASF2, WASHC3, WBP1L, WBP2, WDFY1, WDR13, WDR5, WIPF2, WRN, WSB1, WSB2, WTAP, WWC3, WWOX, WWTR1, XAB2, XPNPEP1, XPO4, YBX1, YBX3, YIF1A, YIPF1, YKT6, YWHAG, YWHAH, ZBTB1, ZBTB2, ZBTB43, ZBTB47, ZBTB48, ZC3H12A, ZCCHC10, ZCCHC8, ZCCHC9, ZDHHC3, ZDHHC4, ZEB2, ZER1, ZFAND6, ZFYVE19, ZFYVE28, ZNF207, ZNF28, ZNF282, ZNF331, ZNF37A, ZNF397, ZNF43, ZNF438, ZNF511, ZNF516, ZNF641, ZNF787, ZNF789, ZNG1A, ZNG1B, ZPR1
Column: NIHMS1624031-supplement-1624031_Supp_Tab4.xlsx-Cluster_47_SS2-Macrophage
Caption: SCN7A and glutamate receptor GRIA1 suggest alveolar fibroblasts are excitable cells with glutamatergic input (**Supplementary Table 4**)

Genes (957): AAMDC, ABCG1, ABCG2, ABHD12, ABHD5, ACAA2, ACADVL, ACAT1, ACAT2, ACER3, ACO1, ACOT13, ACOT4, ACOT7, ACP5, ACTN1, ACVRL1, ACYP2, ADAMTSL4, ADISSP, ADPGK, ADTRP, AGPAT2, AGRP, AK6, AKIP1, AKR1A1, AKR1B1, AKR1C2, AKR1C3, AKR7A2, ALAS1, ALCAM, ALDH1A1, ALDH2, ALDH3A2, ALDH7A1, ALDOA, ALG9, ALOX5, ALOX5AP, AMIGO2, ANAPC11, ANG, ANLN, ANP32B, ANP32E, ANPEP, ANXA1, ANXA2, ANXA4, ANXA5, AP2S1, APIP, APLP2, APOC1, APOE, APOL4, AQP3, ARHGAP11A, ARHGAP18, ARL2, ARL4A, ARL6IP1, ARPC1B, ARPC2, ARPC3, ARPC5, ARRDC4, ASAH1, ASF1B, ASPM, ASRGL1, ATAD2, ATG3, ATL3, ATOX1, ATP1B1, ATP1B3, ATP2B1, ATP2C1, ATP5F1C, ATP5MC3, ATP5PF, ATP6AP1, ATP6AP2, ATP6V0B, ATP6V0C, ATP6V0D1, ATP6V0E1, ATP6V1D, ATP6V1E1, ATP6V1F, ATP6V1H, AURKA, AURKB, AVPI1, AXL, B2M, BANF1, BARD1, BATF3, BAX, BCAP29, BCAP31, BCL2A1, BCL2L12, BHLHE41, BIRC5, BLOC1S1, BLOC1S2, BLVRA, BLVRB, BRCA1, BRCA2, BRI3, BSG, BST1, BTG3, BUB1, BUB3, C1QA, C1QB, C1QC, C1orf162, C2, C8B, CACYBP, CALM1, CALM2, CALM3, CALU, CAMP, CAPG, CAPZA2, CARHSP1, CAT, CAVIN3, CBR1, CBR3, CCDC18, CCDC34, CCDC47, CCDC88A, CCL18, CCL20, CCL23, CCNA2, CCNB1, CCNB2, CCRL2, CCT5, CD14, CD151, CD163, CD164, CD47, CD52, CD58, CD59, CD63, CD68, CD74, CD81, CD86, CD9, CDC20, CDCA2, CDCA3, CDCA5, CDCP1, CDK1, CDK4, CDKN2A, CDKN2C, CDKN3, CDT1, CENPA, CENPE, CENPF, CENPH, CENPK, CENPM, CENPN, CENPU, CENPW, CEP15, CEP55, CES1, CFD, CFL1, CHCHD2, CHMP5, CIAO2A, CIP2A, CISD2, CKAP2, CKAP2L, CKS1B, CKS2, CLDN7, CLIC4, CLSPN, CLTA, CNIH4, COA6, COLEC12, COLGALT1, COMMD4, COMT, COPRS, COQ2, CORO1C, COX5A, COX6C, COX8A, COXFA4, CPE, CPVL, CREG1, CRIP1, CSE1L, CST3, CSTA, CSTB, CTNNA1, CTNNB1, CTSA, CTSB, CTSC, CTSD, CTSH, CTSL, CTSS, CTSZ, CXCL1, CXCL10, CXCL16, CXCL2, CXCL3, CXCL5, CXCL8, CYB5A, CYB5R3, CYBA, CYP27A1, DAB2, DBI, DCK, DCTN3, DCTN6, DCTPP1, DDB2, DDX39A, DECR1, DEFB1, DEK, DENND5A, DEPDC1, DHFR, DIAPH3, DLGAP5, DMAC1, DNAJA1, DNAJC15, DNAJC9, DNASE2, DNMT1, DPYSL2, DRAM1, DST, DTYMK, DUT, DYNC2I2, DYNLL1, DYNLRB1, E2F1, ECH1, ECHDC1, ECHS1, ECSCR, EDEM2, EIF2S2, EIF4A3, EIF4EBP1, ELOB, ELOC, EMC3, EMC7, EMC9, ENO1, ENOSF1, ENY2, EPHX1, ERH, ERP29, ERP44, ESCO2, ETFB, ETHE1, EXOSC9, EZH2, FABP4, FABP5, FAM111A, FAM111B, FAM3B, FAM50A, FAM89A, FANCI, FBP1, FBXO5, FCER1G, FCGR1A, FCGR3A, FCGRT, FDFT1, FDPS, FDX1, FEN1, FH, FHL1, FIBP, FN1, FOLR3, FOXM1, FPR1, FTH1, FTL, FUCA1, FUCA2, FUOM, GAA, GAPDH, GAS2L1, GBP1, GCA, GCHFR, GET3, GGA2, GGH, GINS2, GLA, GLB1, GLDN, GLIPR2, GLO1, GLRX, GLUL, GMNN, GMPS, GNAS, GNB2, GNG5, GPA33, GPCPD1, GPD1, GPD2, GPN3, GPNMB, GPSM2, GPX1, GPX3, GPX4, GRINA, GRN, GSDMD, GSN, GSTO1, GSTP1, GTF2A2, GTF3C6, GTSE1, GUSB, GYPC, H1-2, H1-3, H1-4, H2AC17, H2AC20, H2AJ, H2AX, H2AZ1, H2AZ2, H4C3, HACD3, HACD4, HACL2, HADH, HADHA, HADHB, HAGH, HAT1, HAUS1, HAUS2, HAUS4, HCFC1R1, HCK, HDAC2, HDDC2, HERC5, HEXA, HEXB, HINT2, HIRIP3, HJURP, HLA-C, HLA-DMA, HLA-DPA1, HLA-DPB1, HLA-DQA1, HLA-DQA2, HLA-DQB1, HLA-DRA, HLA-DRB1, HLA-DRB5, HMG20B, HMGB1, HMGB2, HMGB3, HMGN1, HMGN2, HMGN3, HMMR, HNMT, HNRNPAB, HP, HPRT1, HSBP1, HSD17B11, HSD17B4, HSP90AA1, HSP90B1, HSPA1A, HSPB1, HSPD1, HSPE1, HTATIP2, HYI, IDH2, IER3IP1, IFI27, IFI27L1, IFI30, IFI6, IFIT3, IFT25, IGFBP2, IGSF6, IL17RB, IL18, IL1B, IL1RN, IL3RA, IL6, ILF2, INHBA, ISOC2, ITGB3BP, ITGB8, ITM2B, JAML, JPT1, KCNA3, KIF11, KIF14, KIF20B, KIF22, KIF23, KIF2C, KIF5B, KIFC1, KNL1, KNSTRN, KPNA2, KYNU, LACTB, LAIR1, LAMP1, LAMP2, LAMTOR1, LAMTOR2, LAP3, LDHA, LDHB, LEPROT, LGALS1, LGALS3, LGALS3BP, LGALS9, LIG1, LIPA, LPL, LRP1, LRPAP1, LRR1, LRRCC1, LSM2, LSM3, LSM4, LSM5, LTA4H, LY6E, LY86, LY96, LYAR, LYZ, MACC1, MACROH2A1, MAD2L1, MAGOHB, MARCO, MCEMP1, MCM3, MCM4, MCM5, MCM6, MCM7, MCOLN1, MCUR1, MDH1, MDK, MELK, MESD, MFSD1, MGMT, MGST1, MGST2, MGST3, MICOS10, MIS18BP1, MKI67, MME, MMP19, MND1, MNDA, MPC1, MPC2, MPHOSPH6, MPP1, MPZL2, MRC1, MRPL13, MRPL14, MRPL17, MRPL18, MRPL27, MRPL34, MRPL37, MRPL51, MRPL57, MRPS15, MRPS16, MRPS18C, MS4A4A, MS4A6A, MS4A7, MSR1, MSRB2, MT1E, MT1F, MT1G, MT1X, MT2A, MTCH2, MTFR2, MTHFD2, MTMR11, MTX1, MX1, MXD3, MYBL2, MYDGF, MYL12B, MYL6, MZT1, MZT2B, NAA20, NANS, NAPRT, NASP, NCAPG, NCAPH2, NCEH1, NCF2, NCF4, NDC80, NDUFA12, NDUFAF3, NDUFB3, NDUFB5, NDUFB6, NDUFC2, NDUFS8, NDUFV2, NELFE, NENF, NIT2, NMB, NNMT, NOP10, NPC2, NQO2, NTAN1, NUCB1, NUCB2, NUCKS1, NUDT1, NUDT21, NUDT5, NUF2, NUP214, NUPR1, NUSAP1, OAS1, OASL, OAZ1, OIP5, OLR1, OPN3, ORC6, ORMDL2, OSBPL11, OSBPL1A, OSCAR, PAFAH1B3, PAPSS1, PARP9, PBK, PCBD1, PCLAF, PCMT1, PCNA, PCOLCE2, PDLIM1, PDLIM7, PDXK, PEBP1, PECAM1, PFKL, PFN1, PGD, PGK1, PGP, PHF19, PHGDH, PHLDA3, PHYH, PIGT, PILRA, PIMREG, PIN1, PKM, PKMYT1, PLAAT3, PLAUR, PLBD1, PLD3, PLEKHB2, PLIN2, PLIN3, PLK1, PLP2, PLSCR1, PLXDC2, PNP, PNPLA6, POC1A, POGLUT3, POLD1, POLD3, POLR2K, POLR3K, POMP, POR, PPA2, PPARG, PPIA, PPIC, PPM1G, PPT1, PRC1, PRDX1, PRDX3, PRDX4, PRDX5, PRIM1, PRPS2, PRR11, PRRG4, PRSS21, PSAP, PSMA2, PSMA3, PSMA4, PSMA5, PSMA6, PSMA7, PSMB2, PSMB3, PSMB5, PSMB6, PSMC1, PSMC2, PSMC3, PSMD1, PSMD14, PSMD7, PSMD8, PSME2, PSMG2, PTGR1, PTMS, PTPMT1, PTPN12, PTTG1, PTTG1IP, PTX3, PYCARD, QDPR, QSOX1, RAB13, RAB32, RAB34, RAC1, RACGAP1, RAD21, RAD23A, RAD51, RAD51AP1, RALBP1, RAN, RANBP1, RBBP7, RBP4, RBX1, RDX, REEP3, REEP4, REEP5, RER1, RETN, RFC2, RFC4, RGCC, RHBDD2, RHEB, RHOA, RMDN3, RNASE4, RNASEH2A, RND3, RNH1, RNPEP, ROGDI, RPA3, RPL26L1, RPN1, RPN2, RPS27L, RRAGD, RRM1, RRM2, RTN3, RTN4, S100A10, S100A11, S100A13, S100A4, S100A6, SAC3D1, SAE1, SAP18, SARNP, SCARB2, SCCPDH, SCD, SCGB3A1, SCP2, SCPEP1, SDC4, SDCBP, SEC11A, SEPTIN10, SEPTIN11, SERF2, SERINC2, SERPINA1, SERPING1, SGMS2, SGO1, SGO2, SH3BGRL, SHCBP1, SIRPA, SIRPB1, SIVA1, SKA2, SKA3, SKIC8, SLBP, SLC11A1, SLC15A3, SLC16A3, SLC25A11, SLC25A24, SLC25A5, SLC27A3, SLC2A6, SLC31A1, SLC31A2, SLC3A2, SLC7A7, SMC2, SMC4, SMCO4, SMIM30, SMS, SNRNP25, SNRPB, SNRPD1, SNRPD3, SNRPG, SNX10, SNX2, SNX3, SOD1, SORT1, SPAG5, SPARC, SPATS2L, SPC25, SPG21, SPI1, SPNS1, SPPL2A, SQOR, SRD5A3, SSB, SSR3, STAC3, STING1, STMN1, STOM, STX12, STXBP2, SUMO2, SUMO3, SVIL, TACC3, TAF9, TAGLN, TAGLN2, TALDO1, TCEAL3, TCEAL4, TCEAL8, TCEAL9, TCF19, TCF7L2, TCN2, TECR, TEDC1, TEX30, TFPT, TGFBI, TGM2, TGOLN2, TIMM10, TIMP2, TK1, TKT, TMBIM4, TMBIM6, TMED10, TMED3, TMED5, TMED9, TMEM106C, TMEM107, TMEM14B, TMEM14C, TMEM160, TMEM165, TMEM219, TMEM59, TMPO, TMSB4X, TNFAIP6, TNIP3, TOMM5, TOP2A, TP53I3, TPGS2, TPI1, TPRKB, TPX2, TREM1, TREM2, TRIOBP, TRIP6, TROAP, TSLIG1, TSPAN3, TSPAN4, TSPO, TUBA1B, TUBA1C, TUBB, TUBB2A, TUBB4B, TUBB6, TUBG1, TXN, TXNDC12, TXNDC17, TYMS, TYROBP, UBASH3B, UBB, UBE2A, UBE2C, UBE2E2, UBE2L3, UBE2L6, UBE2S, UBE2T, UFD1, UHRF1, UNC93B1, UPP1, UQCC2, UQCR10, UQCRC1, UQCRQ, UROD, USP1, VAMP8, VAT1, VDAC2, VDAC3, VIM, VKORC1, VMA21, VMO1, VPS29, VRK1, VSIG4, WASHC3, YBX1, YWHAB, YWHAE, YWHAH, ZCRB1, ZDHHC12, ZNF706, ZWINT
Column: NIHMS1624031-supplement-1624031_Supp_Tab4.xlsx-Cluster_48-Proliferating_Macrophage
Caption: SCN7A and glutamate receptor GRIA1 suggest alveolar fibroblasts are excitable cells with glutamatergic input (**Supplementary Table 4**)

Paper: PMC7704697 (part 26 of 30)
